Gene lists read by software from the paper's tables and supplementary files (Rummagene). Names were converted to human gene symbols, whatever the organism studied; row order is not kept.

Genes (9): ABHD5 ACSL1 CEBPB FST G6PD PDK4 PHKB PRKAG3 RGS2
Column: animals-10-00687.nxml--Symbol
Caption: Sequences of primers were based on the literature [18]. Primer sequences are shown in **Table 1**  Primer sequences used in the RT-qPCR reactionUBG6PDFSTRGS2PDK4CEBPBPHKBPRKAG3ACSL1ABHD5

Paper: PMC7222801
